Paper: PMC4980119
Gene lists read by software from the paper's tables and supplementary files (Rummagene). Names were converted to human gene symbols, whatever the organism studied; row order is not kept.

Column: nihms5542.nxml--Protein-coding_candidate_genes
Caption: the 19 intronic NRXN1 deletion cases had a second reportable CNV on clinical microarray (**Table 2**)  Additional clinically relevant CNVs identified in 12 of 19 intronic NRXN1 deletion subjectsEIF4G, CLCN2, CHRD, EPHB3, SENP2PDZK1HTTOLFM3FOXP1LAMA2Various, including SETXAPBA2CYFIP1, NIPA2, NIPA1BRSK2
Genes (7): APBA2, BRSK2, FOXP1, HTT, LAMA2, OLFM3, PDZK1
